Source: Rummagene, which extracts columns of genes from supplementary tables. Genes are given as human symbols even where the study used another organism, and not in the table's order.

Genes (98): ABCB6, ACAA1, AMBRA1, ARF5, ASTN2, ATP1B4, ATP8B1, ATP8B2, AVPR1B, BLTP2, CAMK2A, CAMK2N2, CAMKV, CBFA2T3, CBX4, CEP85, CHRM4, CHRND, CNGA2, COL9A2, CORO2B, CRELD1, CSDC2, CYTH1, DCHS1, DEPDC7, DLGAP4, DNMT3A, DPP7, DTX1, DYSF, FAAH2, GBE1, GBP7, GINS2, GMEB1, GPC4, GRIN2C, GRM4, GTF2IRD1, HCLS1, HS3ST1, INPP5A, IQGAP3, IRF8, KCNC4, KCNT1, KDELR2, KLHDC3, KPNA7, KSR2, LCN15, MACF1, MEF2B, MPG, MRPL43, NDUFS7, OGDH, PDE4C, PHOSPHO1, PIERCE1, PLVAP, POP4, POU3F1, PPM1J, PVALB, RBFOX3, REM1, RHBDL1, RHO, RNF215, RPS27, RTKN2, RTN4RL2, RUNX3, SCMH1, SCUBE3, SDK1, SEPTIN12, SERTAD2, SLC12A5, SLC25A10, SLC2A1, SLC6A9, SLIT1, SMIM12, TCIRG1, TFEB, TGIF2, THRA, TMEM198, TPTE2, USP24, VPS4A, WNT5A, ZBTB7A, ZFAND2B, ZNF212
Column: 12864_2024_11137_MOESM2_ESM.xlsx-DMRs-SYMBOL

Genes (97): ABCB6, ACAA1, AMBRA1, ARF5, ASTN2, ATP1B4, ATP8B1, ATP8B2, AVPR1B, BLTP2, CAMK2A, CAMK2N2, CAMKV, CBFA2T3, CBX4, CEP85, CHRND, CNGA2, COL9A2, CORO2B, CRELD1, CSDC2, CYTH1, DCHS1, DEPDC7, DLGAP4, DNMT3A, DPP7, DTX1, DYSF, FAAH2, GBE1, GBP7, GINS2, GMEB1, GPC4, GRIN2C, GRM4, GTF2IRD1, HCLS1, HS3ST1, INPP5A, IQGAP3, IRF8, KCNC4, KCNT1, KDELR2, KLHDC3, KPNA7, KSR2, LCN15, MACF1, MEF2B, MPG, MRPL43, NDUFS7, OGDH, PDE4C, PHOSPHO1, PIERCE1, PLVAP, POP4, POU3F1, PPM1J, PVALB, RBFOX3, REM1, RHBDL1, RHO, RNF215, RPS27, RTKN2, RTN4RL2, RUNX3, SCMH1, SCUBE3, SDK1, SEPTIN12, SERTAD2, SLC12A5, SLC25A10, SLC2A1, SLC6A9, SLIT1, SMIM12, TCIRG1, TFEB, TGIF2, THRA, TMEM198, TPTE2, USP24, VPS4A, WNT5A, ZBTB7A, ZFAND2B, ZNF212
Column: 12864_2024_11137_MOESM3_ESM.xlsx-Sheet1-SYMBOL

Genes (310): A4GALT, AACS, ACTC1, ACTR1A, ADAMTS2, ADAMTS7, ALDH5A1, ALPK1, ALX4, AMER1, ANKRD33B, ANKS6, AP1S2, APOD, AQP1, ARHGAP12, ARHGAP21, ARHGEF6, ARHGEF9, ARID5A, ARL11, ARNT2, ATF7, ATG16L1, ATP10A, ATP6V0C, ATXN7L1, AXIN1, BBX, BCO1, BEAN1, BFSP1, BMP2, BOK, BRMS1L, C1QTNF8, C2CD5, CACNA1D, CACNA2D2, CAMK2A, CAMTA1, CAPN10, CAPN15, CBLB, CD40LG, CEP350, CERS4, CFAP58, CHD2, CHL1, CHRDL2, CIAO2A, CISD3, CLK3, CMTM4, CNGA3, CNNM2, CPED1, CRTC1, CRYBA4, CSF1R, CSPG5, CTDP1, CTNNBL1, CUL3, CUX2, DHRS11, DLL4, DNAJB12, EDA, EEPD1, EIF2B5, ELF2, ELFN1, ELOVL2, EPHB1, EPN2, ERBB4, ETFA, EXT2, EZR, FAAP100, FAM20B, FAM53A, FAT3, FAXC, FBXO47, FERMT2, FNBP4, FNDC4, FOXD3, FRMD5, GBGT1, GLCE, GNPNAT1, GOLM2, GPI, GPR137C, GPR63, GRIA4, HAAO, HDAC3, HEG1, HERC1, HOMER3, HOXB1, HPF1, HPS1, HRAS, HS3ST4, HSD17B12, IDH1, IGF2BP1, IL20RB, ITGB1, JAKMIP3, JCAD, KCNH5, KCNJ9, KDM8, KIAA1549, KIF23, KLHL17, KLHL20, KLHL28, KLHL3, KRAS, KRTCAP3, LAMA1, LAMA5, LASP1, LDLRAD3, LHX4, LRCH4, LRIG1, LRRC38, LRRN1, MAD1L1, MANEA, MAP3K7, MAPT, MASTL, MBIP, MCTP2, MDGA2, MED27, MESP2, MICU1, MINDY4, MKI67, MKNK2, MLLT1, MLNR, MPPE1, MRC2, MRPS11, MSI2, MSRB3, MTA3, MYL1, MYO18B, MYO3A, NDUFAF4, NECAB3, NEK9, NEO1, NHERF2, NID2, NLGN3, NOS1AP, NPHP4, NR1D1, NRBP2, NSUN7, NTN3, NUDT16L1, NUF2, NUTF2, OSBPL9, P2RX1, P2RY4, P3H2, PAQR5, PARS2, PASD1, PCIF1, PCSK2, PDZD8, PGM2L1, PIAS1, PIGS, PIGT, PLRG1, PLTP, PMEPA1, PNISR, PPIB, PPP2R3C, PPP2R5C, PRPF38A, PTPN23, PTPRS, PUF60, PYGL, QSOX1, RAB3B, RAB6A, RALGDS, RAP1GAP2, RAPGEF2, RBFOX1, RBM19, RCOR1, RELL2, RGS16, RGS8, RNASEL, RNFT2, RNPS1, RPL31, RS1, RTN4R, RUBCN, RXRG, SCARB1, SELENOI, SEMA4B, SFXN1, SHANK3, SHF, SHOX2, SIL1, SKOR1, SLC10A4, SLC16A12, SLC25A5, SLC35A1, SLC7A5, SLCO1C1, SMAD6, SMIM14, SMIM5, SMPD3, SOD1, SORD, SOX8, SPAG6, SPATA18, SPINT1, SPON2, SPPL3, SPRY3, SRC, SRCIN1, SST, SSTR5, STING1, SVIL, SYNCRIP, TBC1D2B, TBX18, TBX5, TCF12, TCF3, TCTN1, TDRD15, TENM2, THADA, TIAM1, TJAP1, TLE3, TMED10, TMEM132B, TMEM168, TMEM204, TMEM255A, TMPRSS6, TMTC1, TMX1, TOM1L2, TOR1AIP1, TOR4A, TP63, TRAT1, TRIM2, TTC17, TTC39A, UBE3A, UBTD2, UCK1, UNC13D, UNC5C, VAMP3, VCPKMT, VMA21, VRK3, VSNL1, WDFY3, WDR76, WFIKKN2, ZFP36L2, ZHX3, ZIC3, ZNF292, ZNF318, ZNF319, ZNF410, ZNF536, ZNF800, ZNF830
Column: 12864_2024_11137_MOESM5_ESM.xlsx-CpGanalysis-SYMBOL; 12864_2024_11137_MOESM7_ESM.xlsx-GWASMasterTable-Unnamed_30

Genes (34): ANKRD33B, APOD, ATXN7L1, BMP2, CACNA1D, CAMTA1, CBLB, CHRDL2, CIAO2A, CISD3, CPED1, DHRS11, EEPD1, ELFN1, FAXC, FERMT2, FOXD3, HDAC3, HS3ST4, LAMA1, MASTL, NID2, NOS1AP, NPHP4, NR1D1, P3H2, PASD1, RXRG, SMIM14, SST, TBX18, UNC13D, VAMP3, ZNF410
Column: 12864_2024_11137_MOESM5_ESM.xlsx-CpGsGain-SYMBOL; 12864_2024_11137_MOESM5_ESM.xlsx-CpGsGain-Gene

Genes (39): ADAMTS2, APOD, ARL11, AXIN1, CAMTA1, CD40LG, CEP350, CFAP58, CIAO2A, CNGA3, CSPG5, DLL4, EPN2, FAT3, FNBP4, GLCE, HPF1, HSD17B12, IL20RB, JCAD, KLHL3, MAD1L1, MKI67, MYL1, NHERF2, NLGN3, NPHP4, OSBPL9, PCSK2, PNISR, PUF60, RNASEL, SFXN1, SHANK3, SLC25A5, SOD1, SPPL3, WDFY3, WDR76
Column: 12864_2024_11137_MOESM5_ESM.xlsx-CpGLoss-SYMBOL; 12864_2024_11137_MOESM5_ESM.xlsx-CpGLoss-Gene

Genes (7): GABBR2, PITRM1, PTPRA, SENP2, SEPSECS, TRPC7, VWC2
Column: 12864_2024_11137_MOESM12_ESM.pdf-1-NA

Paper: PMC11657628
